Paper: PMC6868240
Gene lists read by software from the paper's tables and supplementary files (Rummagene). Names were converted to human gene symbols, whatever the organism studied; row order is not kept.

Column: 41598_2019_Article_53603.nxml--Genes_Rat
Caption: of four housekeeping genes (beta-actin (Actb), 60 S acidic ribosomal protein large P1 (Rplp), beta-**2**  qRT-PCR primers used in the paperIL1bTNFaIL17aIL22IL10ActbRplpB2mGAPDHIL33MCP1MIP2IL2PCSK9LDLRSREBP-2FASPPARαCPT1CD36ACT2COL1a1MMP2TIMPSREBP-1E2F1
Genes (15): LDLR, MMP2, E2F1, TIMP1, FAS, CCL2, IL10, SREBF2, IL2, CD36, IL22, GAPDH, PCSK9, IL33, CCL4
